Paper: PMC7720616 (part 3 of 5)
Gene lists read by software from the paper's tables and supplementary files (Rummagene). Names were converted to human gene symbols, whatever the organism studied; row order is not kept.

Column: 13059_2020_2210_MOESM2_ESM.xlsx-Table_S10-Unnamed_6
Genes (371): AAK1 ABLIM1 ACP5 ACTN1 ADAM28 AFF3 AHNAK AIF1 AIM2 ANXA1 AP3M2 APOE AQP3 AREG ARHGAP24 ARHGAP25 B4GALT1 BACH2 BANK1 BASP1 BATF BCL11A BCL11B BCL2A1 BEX3 BIRC3 BLNK BTG1 C1QA C1QB C1QC CAMK4 CARS1 CCDC50 CCL22 CCL3 CCL4 CCL4L2 CCL5 CCR4 CCR6 CD14 CD19 CD2 CD22 CD24 CD247 CD28 CD37 CD3D CD3E CD3G CD4 CD40LG CD5 CD55 CD6 CD69 CD7 CD70 CD72 CD74 CD79A CD79B CD82 CD83 CD8A CD8B CD96 CDKN1A CEBPD CEMIP2 CETP CHD9 CHI3L2 CHPT1 CITED2 CKS2 CLDND1 CLIC4 CMC1 CMTM8 COBLL1 CPVL CR2 CREM CRIP1 CRTAM CSKMT CST3 CST7 CTLA4 CTSB CTSS CTSW CTSZ CXCL2 CXCL8 CXCR5 CYBB CYRIA DDAH2 DDIT3 DDIT4 DENND5B DNAJC10 DRAM2 DUSP2 DUSP5 EGR1 EGR2 EGR3 EIF1AY EREG ERN1 ETS1 EZR FAAH2 FCER1G FCER2 FCN1 FCRL1 FCRL2 FCRLA FGL2 FKBP5 FOS FOSB FSCN1 FYB1 FYN GADD45B GADD45G GATA3 GIMAP1 GIMAP4 GIMAP7 GLUL GNB5 GPR183 GPRIN3 GYPC GZMA GZMK GZMM H2AC19 H2AX H2BC11 H2BC18 HCST HERPUD1 HES1 HEXIM1 HHEX HLA-A HLA-DMA HLA-DMB HLA-DPA1 HLA-DPB1 HLA-DQA1 HLA-DQB1 HLA-DRA HLA-DRB1 HLA-DRB5 HVCN1 ICAM1 ICOS ID2 ID3 IER2 IER5 IFITM1 IFNG IGLL5 IL1B IL2RG IL32 IL6R IL6ST IL7R INPP4B IPCEF1 IRF8 ITGA4 ITK ITM2A JCHAIN JUN KLF2 KLRB1 KLRD1 KLRG1 LAPTM5 LAT LAT2 LCK LCP1 LCP2 LDHA LDHB LEF1 LEPROTL1 LGALS1 LGALS2 LIME1 LIMS1 LITAF LMO4 LTB LY9 LYAR LYN LYZ MACF1 MAF MAL MARCKS MEF2C MGAT4A MS4A1 MS4A6A MT2A MYBL1 MYC NAMPT NCF1 NCOA3 NCOR2 NDFIP1 NELL2 NEU1 NFKBIA NFKBID NIBAN3 NKG7 NOSIP NR4A1 NR4A2 NR4A3 NUCB2 OXNAD1 PARP1 PAX5 PBXIP1 PDE3B PDE4B PDLIM1 PHTF2 PIK3AP1 PIK3R1 PLAAT4 PLAUR PLCG2 PLEK PLK2 POLR2A POU2AF1 POU2F2 PPP1R15A PPP1R18 PPP2R5C PRDM1 PRKCB PRKCH PRMT2 PSAP PTGER4 PTPN22 PTPRC RALGPS2 RASGEF1B RBL2 RCAN3 RCSD1 REL RGCC RGS1 RGS10 RGS16 RGS2 RHOB RHOH RILPL2 RNF19A RNF213 RORA RP2 RTKN2 RUNX3 S100A10 S100A11 S100A12 S100A4 S100A6 S100A8 S100A9 S100B SAMHD1 SAMSN1 SARAF SAT1 SATB1 SELENOP SELL SEMA4B SERPINA1 SGK1 SH2B2 SH2D1A SKIL SMIM14 SNAI1 SNX2 SOCS3 SOX4 SP100 SP140 SPI1 SPN SPOCK2 SPTBN1 SQSTM1 SRGN SRSF7 STAG3 STAT4 STOM STX7 SWAP70 SYK SYNE2 SYNGR2 SYPL1 SYTL3 TAGAP TBC1D9 TC2N TCF4 TCF7 TCL1A THBS1 TIMP1 TMSB10 TNF TNFAIP2 TNFAIP3 TNFRSF13B TNFRSF13C TNFRSF25 TNFSF9 TNIK TRABD2A TRAT1 TSHZ2 TSPAN13 TTC39C TUBB4B TXK TXN TYROBP USP6NL VCAN VIM VPREB3 XCL1 XCL2 YBX3 ZC3H12A ZCCHC7 ZFP36 ZFP36L1

Column: 13059_2020_2210_MOESM2_ESM.xlsx-Table_S11-Unnamed_6
Genes (456): ABCB10 ADAM28 ADGRG1 AFF3 AHNAK AHSP AIF1 AKR1C3 ALAS2 ALDH1A1 ALOX5AP ANK1 ANXA1 ANXA2 AOAH APMAP APOBEC3G APOC1 AQP3 AREG ARL4C ARMH1 ASCL2 BANK1 BCL11A BEX3 BIN2 BIRC3 BLVRB BSG BTG2 C12orf75 C1QA C1QB C1QC C1orf21 CA1 CA2 CAMK4 CAT CBLB CCL3 CCL3L3 CCL4 CCL4L2 CCL5 CCR7 CD14 CD160 CD19 CD2 CD22 CD24 CD247 CD27 CD28 CD300A CD36 CD37 CD38 CD3D CD3E CD3G CD4 CD40LG CD5 CD52 CD6 CD68 CD69 CD7 CD74 CD79A CD79B CD83 CD8A CD8B CD96 CDC42SE2 CDK6 CEBPD CEMIP2 CENPF CES1 CFD CFP CHST2 CLEC12A CLIC3 CMC1 CNRIP1 COL6A2 COTL1 CPOX CR1L CRIP1 CRTAM CSF1R CST3 CST7 CTSB CTSS CTSW CX3CR1 CXCR4 CXCR6 CYBB CYTL1 DDIT4 DERL3 DGKA DOK2 DPP4 DTHD1 DUSP2 DUSP6 EEF1A1 EEF1B2 EFHD2 EGFL7 EMB EMP3 EOMES EPB42 ERN1 F2R FAM178B FCER1A FCER1G FCER2 FCGR3A FCMR FCN1 FCRL3 FCRL5 FCRL6 FCRLA FECH FGFBP2 FGL2 FKBP11 FLNA FLT3LG FOS FTH1 FTL FYN GATA2 GBP5 GCHFR GIMAP2 GIMAP4 GNG2 GNLY GNPTAB GPR171 GPR183 GPX1 GRAP2 GRN GYG1 GYPA GYPB GYPE GZMA GZMB GZMH GZMK GZMM H1-0 H2AC19 H2AC6 H2AZ1 H4C3 HAVCR2 HBA1 HBA2 HBB HBD HBM HCST HEMGN HLA-DMA HLA-DPA1 HLA-DPB1 HLA-DQA1 HLA-DQB1 HLA-DRA HLA-DRB1 HLA-DRB5 HMBS HMGA1 HMGB1 HMGB2 HMGN2 HMOX1 HNRNPA1 HNRNPAB HOPX HPGD HSH2D HSP90AB1 HSP90B1 HSPD1 HVCN1 ID2 IFI30 IFITM1 IFITM2 IFITM3 IFNG IFNGR1 IGFBP4 IGFBP7 IGLL5 IKZF2 IL12RB2 IL18RAP IL2RB IL32 IL6ST IL7R INPP4B IRF8 ITGA6 ITGB1 ITM2A ITM2C JAML JCHAIN KIR2DL1 KIR3DL2 KLF1 KLF2 KLHDC7B KLRB1 KLRC1 KLRC2 KLRC3 KLRC4 KLRD1 KLRF1 KLRG1 KLRK1 LAG3 LAIR2 LCK LDHB LEF1 LEPROTL1 LGALS1 LILRA5 LILRB2 LIPA LITAF LOC102724971 LST1 LTB LYAR LYZ MAFB MAL MAP2K2 MAP3K8 MEF2C MGST1 MGST3 MIMS2 MINPP1 MKI67 MNDA MS4A1 MS4A2 MS4A6A MS4A7 MT1E MYB MYBL1 MYC MYDGF MZB1 NAPG NCF1 NCOR2 NCR3 NEK7 NFE2 NFE2L3 NIBAN1 NIBAN3 NKG7 NME4 NOSIP NPC2 NPM1 ORAI1 OXNAD1 PARP8 PAX5 PBX4 PCLAF PDCD1 PDCD4 PDIA4 PDIA6 PECAM1 PHF1 PIK3IP1 PIK3R1 PIM2 PLAAT4 PLAC8 PLCB1 PLEK POP4 POU2AF1 POU2F2 PPIB PRDM1 PRDX2 PRDX4 PRF1 PRG2 PRSS23 PRSS57 PSAP PSME2 PSTPIP1 PTGDR PTGDS PTGER4 PTMS PTPN22 PTPN7 PXN RALGPS2 RASGRP1 RCAN3 RGCC RGS1 RGS14 RHAG RHD RNF40 RORA RPL13 RPL22 RPL22L1 RPL30 RPL32 RPLP0 RPS12 RPS13 RPS3A RRBP1 RRM2 RSU1 S100A10 S100A11 S100A12 S100A4 S100A6 S100A8 S100A9 S100B S1PR5 SAMD3 SARAF SAT1 SATB1 SDF2L1 SEC11C SELENBP1 SELL SERINC5 SERPINA1 SERPINB1 SH2D1A SH2D1B SH2D2A SH3BGRL3 SIRPG SIT1 SLBP SLC25A37 SLC25A39 SLC40A1 SLC4A1 SNCA SOX4 SOX6 SPI1 SPIB SPINK2 SPN SPOCK2 SPON2 SPTA1 SRSF7 SSR3 STARD3NL STAT1 STK17A STMN1 STOM STX7 SWAP70 SYK SYNE2 SYPL1 SYTL3 TBX21 TC2N TCF4 TCF7 TCL1A TFRC TGFBR3 THEMIS TIGIT TIMP1 TKTL1 TLCD4 TMEM123 TMEM14C TNFAIP3 TOP2A TOR3A TPT1 TRAK2 TRAT1 TSPO2 TTC38 TTC39C TUBA1B TUBB TXK TXN TXNDC5 TYMP TYMS TYROBP UBE2J1 UROD VCAN VPREB3 XBP1 XCL1 XCL2 YBX1 YBX3 YWHAQ ZBTB38 ZFP36 ZFP36L2 ZNF683

Column: 13059_2020_2210_MOESM2_ESM.xlsx-Table_S12-Unnamed_6
Genes (429): A2M ABCA6 ABCA8 ABCC9 ACKR1 ACTA2 ACTN1 ADAMTS1 ADAMTS4 ADGRF5 ADGRL4 ADH1B ADH1C ADIRF AFDN AIF1 ALDH1A1 ALOX5AP ANTXR1 ANXA3 APOC1 APOD APOE AQP1 ARHGDIB ARL4C ASAH1 ASPN BCAM BCL2A1 BCL3 BGN BIRC3 BST2 BTNL9 C11orf96 C1QA C1QB C1QC C1QTNF3 C1S C3 C5AR1 CA4 CADM2 CALCRL CALD1 CASQ2 CAV1 CAV2 CCDC3 CCL14 CCL2 CCL3 CCL4 CCL4L2 CCL5 CCN5 CD14 CD2 CD247 CD36 CD37 CD3D CD3E CD40LG CD44 CD48 CD52 CD53 CD68 CD69 CD7 CD74 CDC42SE2 CDH5 CDO1 CFD CHRDL2 CHRNA1 CILP CKB CLCN5 CLDN5 CLU CMIP CNN1 COL15A1 COL1A2 COL6A1 COL6A2 COL6A3 CORO1A COTL1 COX4I2 COXFA4L2 CPE CPM CRIP1 CRYAB CSRP1 CST3 CST7 CTSB CTSD CTSS CTSW CXCL12 CXCL14 CXCL2 CXCL8 CXCR4 CXXC5 CYBA CYBB CYCS CYTIP DAG1 DCN DES DLK1 DOK2 DPT DSTN DUSP2 DUSP23 ECRG4 EDN3 EDNRA EEF1A1 EEF1G EEF2 EFHD1 EFHD2 EFNA1 EGFL7 EGFLAM ELL2 EMB EMCN EPS8 EREG ESAM ETS2 F8 FABP4 FABP5 FAM110D FAM162B FAP FBLN1 FBLN2 FBLN5 FCER1G FCGR3A FCN1 FGFBP2 FGFR4 FKBP1A FLNA FLT1 FN1 FOSB FTH1 FTL FXYD5 FYB1 GJA4 GNAS GNG11 GNG2 GNLY GPAT2 GPM6B GPR183 GPSM3 GREM1 GSN GUCY1A1 GUCY1A2 GUCY1B1 GZMA GZMB GZMH GZMK GZMM HCFC1R1 HCST HES4 HIGD1B HLA-DMA HLA-DPA1 HLA-DPB1 HLA-DQA1 HLA-DQB1 HLA-DRA HLA-DRB1 HLA-DRB5 HMOX1 HTRA3 HYAL2 ICAM1 ICAM2 ICOS ID1 ID3 IFI27 IFI30 IFNG IGFBP4 IGFBP5 IGFBP6 IGFBP7 IGSF6 IL1B IL1R1 IL2RG IL32 IL6ST IL7R IMPDH2 ISLR ISYNA1 ITGA6 ITGB2 ITK ITM2A ITM2C JSRP1 KANK1 KCNE4 KCNJ8 KLF6 KLHL41 KLRB1 KLRD1 KLRF1 LAMA2 LAP3 LAPTM5 LBH LCP1 LDB2 LEPROTL1 LHFPL6 LIFR LILRA5 LIMD2 LMNA LMOD1 LPAR6 LRP1 LST1 LTB LTBP2 LUM LY6E LYN LYZ MAFF MAL MCAM MCTP1 MEF2C MEST MFAP4 MFAP5 MFGE8 MGLL MGP MGST1 MMP2 MS4A6A MS4A7 MSC MT1A MT1F MT1G MT1M MT1X MTHFD2 MUC3A MYC MYF5 MYF6 MYH11 MYL9 MYLK MYO1B MYOC NAMPT NET1 NHERF2 NKG7 NNMT NOTCH3 NPDC1 NPPC NR2F2 NTRK2 OLFM1 OLFML2B P2RY14 PAX7 PCOLCE PDGFRA PDGFRB PDGFRL PDLIM1 PDLIM3 PDLIM4 PECAM1 PFN1 PHLDA2 PIM3 PLAC9 PLAT PLAUR PLIN2 PLN PLSCR1 PLTP PLVAP PODN PODXL POLA2 PON2 POSTN PPP1R12B PPP1R14A PPP1R14B PRELP PRF1 PROX1 PSAP PTGDS PTN PTPRC PTPRCAP RAC2 RACK1 RAMP2 RAMP3 RASD1 RASSF4 RBP1 RCAN2 RERGL RGCC RGS16 RGS5 RNASE1 RPL10A RPL17 RPL3 RPL4 RPL5 RPL7 RPLP0 RPS18 RPS29 RPS3A RPS6 S100A12 S100A8 S100A9 S1PR1 SAMSN1 SAT1 SELE SELENBP1 SERPINA1 SERPINF1 SERPING1 SGCA SH3BGRL3 SLC47A1 SLIT3 SMOC2 SNAI1 SNCG SOD2 SOD3 SORBS2 SOX18 SOX7 SOX9 SPARC SPATS2L SPI1 SRGN SSTR2 STAC3 STEAP4 STK17A STXBP2 SYNM TAGAP TAGLN TBX2 TESC TGFBI TGM2 THBD THBS4 TIMP1 TM4SF1 TMEM88 TMSB4X TNFAIP3 TNFAIP6 TNFRSF12A TPD52 TPM1 TPM2 TPT1 TRDN TSC22D3 TSPAN7 TUBB2B TYROBP UBD VCAN VWF WARS1 WEE1 XCL2 YBX3 ZFP36L2

Column: 13059_2020_2210_MOESM2_ESM.xlsx-Table_S13-Unnamed_6
Genes (632): A2M ABCA8 ABI3BP ACKR1 ACTA2 ACTG2 ADAM28 ADAMDEC1 ADAMTS1 ADAMTS4 ADAMTS9 ADGRL4 ADH1B ADIRF AGR2 AGT AIF1 ALDH1A1 ALDH1A3 ALKAL2 ALOX5AP ANGPTL1 ANK2 ANK3 ANKRD28 ANXA1 APOD APOE APOLD1 AQP1 AREG ARHGDIB ARL4C ASPN ATP5F1D ATP5MC3 ATP5ME B3GNT7 BANK1 BCAM BCL2A1 BEST2 BGN BMP4 C11orf96 C19orf33 C1QA C1QB C1QC C1QTNF3 C1R C1S C3 C5AR1 C7 CA1 CA2 CA7 CADM2 CALCRL CALD1 CAPN6 CAV1 CCDC71L CCDC80 CCL11 CCL14 CCL2 CCL20 CCL3 CCL3L3 CCL4 CCL4L2 CCL5 CCL8 CCN1 CCN2 CCR6 CCR7 CD14 CD19 CD2 CD24 CD247 CD248 CD27 CD28 CD37 CD3D CD3E CD3G CD40LG CD52 CD55 CD59 CD6 CD68 CD69 CD7 CD74 CD79A CD83 CD8A CD8B CD9 CD93 CD96 CDC42EP5 CDH11 CDH19 CDK1 CDKN1A CDX1 CEACAM5 CEBPD CFB CFD CFH CFP CH25H CHCHD10 CHI3L1 CHL1 CHODL CILP CKB CLCA1 CLDN3 CLDN4 CLDN5 CLDN7 CLEC3B CLU CMTM6 CNN1 CNN3 COL14A1 COL15A1 COL1A1 COL1A2 COL3A1 COL6A1 COL6A2 COL6A3 COX5A COX5B COXFA4L3 CREM CRIP2 CRISPLD2 CRYAB CSF3 CSKMT CSRP1 CSRP2 CST7 CTSB CTSC CTSK CTSL CTSS CTSW CTSZ CXCL12 CXCL14 CXCL2 CXCL3 CXCL8 CXCR4 CYBB CYGB CYP1B1 CYTIP DCN DEK DERL3 DES DLL4 DMKN DPT DST DSTN DUSP2 DUSP5 EDIL3 EDNRB EEF1B2 EFEMP1 EGFL7 EGR1 ELF3 EMCN EMILIN1 EML4 EMP1 ENG ENHO ENTPD1 EPAS1 EPCAM EREG ESAM ETHE1 ETS1 EVL EZR F3 FABP1 FABP5 FAM177A1 FAM3D FBLN1 FBLN2 FBN1 FCER1G FCGBP FCMR FCN1 FGF7 FHL2 FKBP11 FKBP1A FLT1 FLT3LG FN1 FNDC1 FOS FRZB FTL FXYD1 FXYD3 FXYD6 FYB1 FYN G0S2 GADD45B GADD45G GDF15 GEM GIMAP7 GJA1 GMDS GNG11 GPM6B GPNMB GPR15 GPR155 GPR171 GPR183 GPR65 GPRC5A GPX2 GPX3 GSN GUCA2A GUCY1A1 GZMA GZMB GZMH GZMK GZMM H2AC11 H2AC17 H2AZ1 H2BC3 H4C3 HAMP HAPLN1 HAS1 HCST HEPACAM2 HERPUD1 HES4 HLA-DPA1 HLA-DPB1 HLA-DQA1 HLA-DQB1 HLA-DRA HLA-DRB1 HLA-DRB5 HMGB2 HMGN2 HMOX1 HOPX HP HSD11B2 HSD17B2 HSP90B1 HSPB6 HSPG2 HTRA1 HYAL2 ICOS ID1 ID3 ID4 IER3 IFI27 IFITM1 IFITM3 IFNG IGFBP3 IGFBP4 IGFBP5 IGFBP6 IGFBP7 IGLL5 IL10 IL1B IL1RN IL2RB IL2RG IL32 IL6 IL7R ISG20 ITGA1 ITGA4 ITGA6 ITGAE ITK ITLN1 ITM2C JCHAIN JUN KCNN3 KIR2DL4 KLF5 KLK1 KLRB1 KLRC1 KLRC2 KLRC3 KLRD1 KRT18 KRT19 KRT8 L1CAM LAMA4 LAPTM5 LAYN LCN2 LDLRAD4 LEFTY1 LEPROTL1 LGALS1 LGALS3 LGALS4 LGI4 LOC102724971 LRRC26 LSP1 LST1 LTB LTBP4 LUM LY9 LYN LYVE1 LYZ MAFF MAL MATN2 MCAM MCTP1 MDK MEDAG MEF2C MFAP4 MFAP5 MFGE8 MGP MGST1 MKI67 MMP1 MMP2 MS4A1 MS4A6A MS4A7 MSC MT-CO2 MT-CO3 MT1A MT1E MT1F MT1G MT1M MT1X MT2A MUC1 MUC12 MUC4 MUC5B MXRA5 MYH11 MYL9 MYLK MZB1 NAMPT NBL1 NCAM1 NCF1 NEDD4L NFIA NFKBID NHERF2 NKG7 NNMT NPC2 NPDC1 NR3C1 NRG1 NRXN1 NSG1 NUPR1 NUSAP1 OAF OGN OLFM4 OLR1 PALLD PAPPA2 PBX4 PCK1 PCLAF PCOLCE PDGFRA PDK4 PDLIM1 PDLIM3 PDPN PECAM1 PELI1 PERP PHGR1 PHLDA1 PI16 PIGR PIK3R1 PIM2 PITX1 PLA2G2A PLAC9 PLAT PLAUR PLK2 PLN PLP1 PLVAP PMEPA1 PMP22 POSTN PPP1R14A PPP1R2 PRAC1 PRDM1 PRDM2 PRF1 PRG4 PRNP PROCR PRSS23 PSAP PTGDS PTGER4 PTN PTP4A3 PTPN22 PTPRC PTPRCAP RAB30 RALGPS2 RAMP1 RAMP2 RARRES1 RASD1 RASSF4 RASSF6 RCAN1 RCSD1 REG4 REP15 RERGL RGCC RGS16 RGS5 RHOB RNASE1 RORA RPLP1 RPS23 RPS27 RPS8 RRM2 RUNX3 S100A1 S100A14 S100A8 S100A9 S100B S100P S1PR1 SAMHD1 SARAF SAT1 SATB1 SCARA5 SCN7A SDC2 SEC11C SELE SELENOP SEMA3B SERPINA1 SERPINA3 SERPINE1 SERPINE2 SERPINF1 SERPING1 SERPINH1 SESN3 SFN SFRP1 SFRP2 SGK1 SH2D2A SLA2 SLC12A2 SLC22A17 SLC44A4 SLPI SMAP2 SMIM14 SMIM22 SMOC2 SNCG SNX2 SOCS3 SOD2 SOD3 SORBS2 SOX18 SOX4 SOX6 SPARC SPARCL1 SPDEF SPI1 SPINK1 SPINK2 SPINK4 SPINK5 SPINT2 SPOCK2 SPON2 SPP1 SRPX SSR4 ST6GALNAC1 STAB1 STARD10 STARD13 STC1 STMN1 STMN2 STOM SULF1 SWAP70 SYNGR2 SYNM SYTL3 TAC1 TAGLN TCEAL7 TCF21 TCF4 TCIM TFF1 TFF3 TFPI2 THBD THBS1 THBS4 THY1 TIGIT TIMP1 TIMP3 TINAGL1 TM4SF1 TMEM119 TMEM176A TMEM176B TMEM54 TMIGD2 TNC TNFAIP3 TNFAIP6 TNFRSF10D TNFRSF12A TNFRSF13B TNFRSF13C TNFRSF4 TNXB TOP2A TPM1 TPM2 TPPP3 TRAT1 TRPA1 TSHZ2 TSPAN1 TSPAN8 TSPYL2 TST TTC39C TUBA1A TUBA1B TUBB TUBB2B TYMS TYROBP UCP2 VCAN VPREB3 VSTM2A VWF WFDC2 XBP1 XCL1 XCL2 YPEL5 ZG16

Column: 13059_2020_2210_MOESM2_ESM.xlsx-Table_S14-Unnamed_6
Genes (870): A2M ABCA6 ABCA8 ABCC9 ABI3BP ABRACL ACKR1 ACTA2 ADAMTS1 ADGRL3 ADGRL4 ADH1B ADIRF ADRA2A ADSS2 AEBP1 AHNAK2 AIF1 AKAP12 ALDH3A1 ALDH3A2 ALOX15B ALOX5AP ANGPT2 ANGPTL2 ANKRD28 ANKRD37 ANLN ANTXR1 ANXA1 ANXA8L1 APCDD1 APOC1 APOD APOE APP AQP1 AQP3 AQP5 AREG ARFGEF3 ARHGAP15 ARHGAP29 ARHGDIB ARIH1 ARL4A ARL4C ARL6IP1 ASPM ASPN ASS1 ATF3 ATP1A1 ATP1B1 ATP1B3 ATP6V1B1 AVPI1 AZGP1 BACE2 BARX2 BBLN BCAM BCAN BCL11A BCL2A1 BGN BIRC5 BLMH BNC2 BOC BST2 C11orf96 C12orf75 C19orf33 C1QA C1QB C1QC C1QTNF12 C1S C5AR1 C6orf62 CA12 CA2 CALCRL CALD1 CALML3 CALML5 CAPG CAPN3 CARD18 CASQ2 CAV1 CAVIN2 CBR1 CBR3 CCDC80 CCL14 CCL19 CCL2 CCL21 CCL27 CCL3 CCL3L3 CCL4 CCL4L2 CCL5 CCL8 CCNA2 CCNB1 CCNB2 CCND1 CCND2 CD14 CD164 CD1A CD207 CD24 CD34 CD37 CD3E CD52 CD59 CD63 CD68 CD69 CD74 CD83 CD86 CD9 CDC20 CDC42EP3 CDC42EP5 CDHR1 CDK1 CDKN3 CDSN CEBPA CENPA CENPF CENPW CFD CFH CHCHD10 CHCHD6 CHP2 CHST2 CITED4 CKAP2 CKB CKS1B CKS2 CLCA2 CLDN1 CLDN10 CLDN3 CLDN4 CLDN5 CLDN7 CLEC14A CLEC2A CLEC2B CLIC3 CLU CNFN CNN1 CNN3 COCH COL17A1 COL18A1 COL1A1 COL1A2 COL23A1 COL3A1 COL6A1 COL6A2 COL6A3 COL7A1 COMP CORO1A COTL1 COXFA4L2 COXFA4L3 CPE CPVL CRABP1 CRACR2B CREB3L4 CREB5 CREM CRIP1 CRIP2 CRISPLD2 CSF1R CSRP1 CST3 CST7 CSTA CSTB CTNNBIP1 CTSB CTSC CTSK CTSS CTSW CXADR CXCL1 CXCL12 CXCL14 CXCL2 CXCL3 CXCL8 CXCR4 CYB561A3 CYBA CYBB CYBRD1 CYLD CYP1A1 CYP1B1 CYP26B1 CYP27A1 CYP4F8 CYTIP CYYR1 DAB2 DACH1 DAPL1 DBI DCD DCN DCT DEFB1 DEGS1 DEGS2 DENND2C DEPDC1 DGAT2 DIO2 DKK2 DMD DMKN DNAJB1 DPT DSC1 DSC2 DSC3 DSG1 DSG3 DSP DST DSTN DUSP2 DUSP23 DUSP4 ECRG4 ECT2 EDNRA EDNRB EEF1B2 EFEMP1 EFHD1 EGFL7 EGR2 EGR3 EHF ELF3 ELK3 ELOVL4 EMCN EMID1 EMP2 EMP3 EN1 ENC1 ENG EPHB6 EPS8 EREG ERRFI1 ESAM EZR F13A1 FABP4 FABP5 FAM13A FAM162B FASN FBLN1 FBLN2 FBXW7 FCER1A FCER1G FCGBP FCGRT FCN1 FERMT1 FGF7 FGFR2 FGFR3 FHL2 FIBIN FKBP1A FLG FLNA FMN1 FN1 FOXC1 FOXP1 FRZB FST FTH1 FTL FUS FXYD3 FXYD5 FXYD6 FYB1 FZD7 G0S2 GADD45B GADD45G GALNT7 GAMT GAN GATA3 GATM GDPD2 GEM GIMAP4 GIMAP7 GJA1 GJB2 GJB6 GLIPR1 GLTP GNA15 GNG11 GNG2 GNLY GPM6B GPNMB GPR143 GPR155 GPR183 GPX2 GPX3 GPX4 GSN GSTA4 GYPC GZMA GZMB GZMH H2AZ1 H2AZ2 H4C3 HCST HES1 HES4 HINT1 HLA-B HLA-C HLA-DMA HLA-DPA1 HLA-DPB1 HLA-DQA1 HLA-DQA2 HLA-DQB1 HLA-DQB2 HLA-DRA HLA-DRB1 HLA-DRB5 HLA-E HMGB1 HMGB2 HMGCS1 HMGCS2 HMGN2 HMMR HNRNPH1 HNRNPU HOPX HSD17B13 HSPA1A HSPA1B HSPA6 HSPB1 HSPB6 HSPB8 HTRA1 HYAL2 ICAM1 ICAM2 ID4 IFI27 IFITM1 IFITM2 IFITM3 IFNG IFRD1 IGF1 IGF2 IGFBP3 IGFBP4 IGFBP5 IGFBP6 IGFBP7 IL18 IL1B IL1R2 IL2RG IL32 IL33 IL6 IL7R IMPA2 INPP4B INSIG1 INTS6 IRF4 IRF6 ISYNA1 ITGB2 ITPR2 IVNS1ABP JUP KANK3 KCNK7 KIF20B KIFC1 KIT KLF2 KLF5 KLK11 KLK7 KLRD1 KPLCE KREMEN1 KRT1 KRT10 KRT14 KRT15 KRT16 KRT17 KRT18 KRT19 KRT2 KRT23 KRT31 KRT5 KRT6A KRT6B KRT7 KRT77 KRT8 KRTDAP LAD1 LAMB3 LAMB4 LAMTOR4 LAPTM5 LBH LCP1 LEPR LGALS1 LGALS7 LGALS7B LGALSL LHFPL6 LHX2 LIFR LMO4 LMOD1 LRP1 LRRC26 LSAMP LST1 LTB LTBP4 LUM LY6D LY6G6C LYNX1 LYPD3 LYVE1 LYZ MACF1 MAF MAFB MAL2 MAMDC2 MAP1B MAP3K8 MARCKS MCAM MCOLN2 MCTP1 MDM2 MEOX2 MFAP4 MFGE8 MFSD12 MFSD2A MGP MGST1 MGST2 MITF MKI67 MLANA MLEC MMP2 MMP7 MMRN1 MOXD1 MS4A6A MS4A7 MT-ATP6 MT-ATP8 MT-CO1 MT-CO2 MT-CO3 MT-CYB MT-ND1 MT-ND2 MT-ND3 MT-ND4 MT-ND4L MT-ND5 MT-ND6 MT1A MT1E MT1G MT1H MT1M MT1X MT2A MT4 MTHFD2 MTUS1 MUCL1 MXRA5 MXRA8 MYC MYH11 MYL9 MYLK MYO10 MYO5A NABP1 NBL1 NCALD NDFIP2 NDNF NDRG2 NET1 NFIB NHERF2 NIBAN1 NICOL1 NKD2 NKG7 NNMT NOTCH3 NPDC1 NR2F2 NR4A2 NR4A3 NRARP NRGN NUCB2 NUSAP1 NXF1 OBP2B ODC1 OGN OLFM1 OSTM1 OVOL1 PABPC1 PAG1 PALLD PAM PCF11 PCLAF PCOLCE PCSK2 PDCD4 PDGFRA PDK4 PDLIM1 PDLIM3 PECAM1 PERP PGRMC1 PHGDH PHLDA1 PHLDA2 PI16 PIK3C2G PIP PKHD1L1 PKP1 PLA2R1 PLAC9 PLAUR PLEK PLEK2 PLEKHA5 PLN PLP1 PLPP1 PLPP3 PLPP5 PLVAP PLXDC1 PLXNC1 PMAIP1 PMEL PMP22 PNLIPRP3 PODXL POF1B POSTN PPFIBP1 PPP1R10 PPP1R14A PPP1R1B PPP1R2 PRC1 PRCP PROX1 PRR4 PRRX1 PRXL2A PTGDS PTGER4 PTGS2 PTMA PTP4A3 PTPRC PTPRCAP PTPRE PTPRF PTTG1 QPCT RAB11A RAB25 RAB31 RAC2 RACGAP1 RAMP2 RAMP3 RASD1 RASGEF1B RASGRP3 RBP1 RBP7 RCAN1 RDX RERGL RGCC RGS1 RGS16 RGS2 RGS5 RHOJ RHOV RNASE1 RND3 ROPN1B RORA RPL13 RPL13A RPL18A RPL26 RPL36 RPL39 RPLP0 RPLP1 RPS12 RPS18 RPS19 RPS2 RPS24 RPS3A RPS5 RPS6 RPS8 RPSA RRAD RRM2 RUNX1 S100A1 S100A10 S100A11 S100A12 S100A14 S100A2 S100A4 S100A6 S100A7 S100A8 S100A9 S100B SAA1 SAMSN1 SAT1 SBSN SCD SCEL SCGB1D2 SCGB2A1 SCGB2A2 SCGB2B2 SCGB3A1 SCN3B SDC1 SDC4 SDCBP SEC11C SELE SELENOP SEMA3C SERHL2 SERPINA1 SERPINA12 SERPINB2 SERPINB5 SERPINB7 SERPINF1 SERPING1 SESN3 SFN SFPQ SFRP1 SFRP2 SGK1 SLC12A2 SLC18A2 SLC1A4 SLC24A5 SLC25A5 SLC26A2 SLC2A3 SLC38A2 SLC39A8 SLC40A1 SLC5A3 SLITRK6 SLPI SLURP1 SMC4 SMG1 SMIM22 SNCA SNCG SNORC SOD2 SOD3 SORBS2 SOSTDC1 SOX15 SOX18 SOX4 SOX7 SOX9 SPARC SPARCL1 SPDEF SPI1 SPINK5 SPON1 SPRR1B SPTSSB SREBF1 SRGN SRP14 SRPX SSPN ST6GAL1 STAB1 STC1 STEAP4 STK17B STK4 STMN1 SULT2B1 SYNM SYNPO2 SYT8 TACSTD2 TAGAP TAGLN TCF12 TCF4 TENM2 TFAP2B TFCP2L1 TFF3 TFPI TGFBI TGFBR2 THBS2 THEM5 THSD4 THY1 TIE1 TIMP1 TIMP2 TIMP3 TINAGL1 TIPARP TKT TLE4 TM4SF1 TMEM154 TMEM40 TMEM45A TMSB10 TNF TNFRSF18 TNFRSF19 TNN TNS4 TOB1 TOP2A TOR1AIP2 TP63 TPM1 TPM2 TPX2 TRIM29 TRPM1 TRPS1 TSC22D3 TSPAN7 TSPAN8 TUBA1A TUBA1B TUBB TUBB2A TWIST2 TXN TYMS TYR TYROBP TYRP1 UBC UBE2C UTRN VAV3 VCAN VIM VPS35L VWF WFDC2 XBP1 XCL1 XCL2 ZBTB20 ZC3H12A ZEB2 ZFHX3 ZFP36L2 ZG16B ZNF207 ZNF217 ZNF385D ZNF750 ZWINT

Column: 13059_2020_2210_MOESM2_ESM.xlsx-Table_S15-Unnamed_6
Genes (588): ABCA1 ABCA4 ABHD11 ABHD3 ACADVL ACE2 ACSL5 ADAM28 ADD3 ADGRE5 ADGRG4 ADH1B ADH1C ADI1 ADIRF AGPAT2 AGR2 AHNAK AIF1 AKR7A3 ALDH1A1 ALDOB ALOX5 ALOX5AP ANGPTL4 ANXA1 AOC1 APOA1 APOA4 APOB APOC3 APP AQP10 AREG ARF4 ARHGDIB ARHGDIG ARL14 ASAH2 ATF3 ATG16L2 ATOX1 ATP2A3 ATP5F1D ATP5MC3 ATP5ME ATP5MF ATP5MG ATP5MJ ATP5MK ATP5PB ATP5PF ATP8B2 AVIL AZGP1 B3GNT5 B4GALNT4 BANK1 BCAM BCAS1 BEST4 BMP2 BMX BTG1 C19orf33 C1QA C1QB C1QBP C1QC CA7 CACNA2D1 CADPS CAMK2N1 CBR1 CCK CCL25 CCL3 CCL3L3 CCL4 CCL4L2 CCL5 CCN1 CCND2 CCNL1 CCR7 CCSER1 CD160 CD163 CD2 CD24 CD247 CD36 CD37 CD3D CD3E CD3G CD40LG CD46 CD52 CD69 CD7 CD74 CD79A CD83 CD8A CD8B CD9 CD96 CDC42EP5 CDHR2 CDHR3 CDHR5 CDK18 CDKN1A CELF2 CENPF CES1 CFTR CHCHD10 CHGA CHGB CIART CISD3 CKLF CLCA1 CLDN3 CLEC7A CMBL CORO1A COTL1 COX4I1 COX5A COX5B COX6A1 COX6B1 COX7B COX7C COXFA4 COXFA4L3 CPA2 CRACR2B CREB3L1 CREB3L3 CRYBA2 CSF1 CST3 CST7 CTSB CTSC CTSS CXCL2 CXCL3 CXCL8 CXCR4 CYB5A CYBA CYBB CYP2C18 CYP2C9 CYP3A5 CYP4F12 CYSTM1 CYTIP DCLK2 DDIT4 DEFA6 DEPP1 DERL3 DGAT1 DMBT1 DNAJB1 DNAJB4 DNASE1L3 DSP DST DUSP2 DUSP5 EDF1 EEF1A1 EFNA1 ELF3 ENPEP ENPP7 ENTPD1 ERN2 ETS2 EVL EXD3 FABP1 FABP2 FAM13A FAM3D FBP1 FCER1G FCGBP FCMR FEV FGL2 FHL2 FLVCR1 FOLH1 FOSB FRZB FTH1 FTL FXYD3 FXYD5 FYB1 FYN G6PC1 GABRP GADD45B GAL GC GDA GIP GK GNAT3 GNG13 GNLY GPR183 GPX2 GPX4 GSN GSTA1 GSTP1 GUCA2A GUCA2B GZMA GZMB GZMM H2AZ1 H3-3A HBEGF HCK HCLS1 HCST HEBP1 HEPACAM2 HERC4 HERPUD1 HES4 HES6 HKDC1 HLA-DPA1 HLA-DPB1 HLA-DQA1 HLA-DQB1 HLA-DRA HLA-DRB1 HLA-DRB5 HMGA1 HMGB1 HMGB2 HMGN2 HNF4G HOPX HPCAL1 HPGDS HPS5 HSP90AA1 HSP90AB1 HSP90B1 HSPA1A HSPA1B HSPB1 HSPD1 HSPH1 HTR3E ICAM1 ID3 IER3 IFI6 IFITM1 IFITM2 IFRD1 IGFBP2 IGLL5 IL17RB IL1B IL7R IRAG2 IRF8 ITGA1 ITK ITLN1 ITPKC ITPR2 ITPRID1 ITPRID2 JCHAIN JUP KCTD12 KIF1A KIR2DL4 KLF2 KLK1 KLRB1 KLRC1 KLRC3 KLRD1 KMT2C KRT18 KRT19 KRT20 KRT72 KRT73 KRT8 KRT86 LAPTM5 LAT2 LCN15 LCN2 LCP1 LDLRAD4 LEPROTL1 LGALS1 LGALS4 LIPH LMO7 LRRC26 LSP1 LTB LUC7L3 LY6H LY9 LYZ MAF MAFB MAP3K8 MARCKSL1 MAST4 MATK MEF2C MEIS1 MELTF MFSD2A MGST1 MGST2 MKI67 MLEC MLN MME MPEG1 MS4A1 MS4A6A MS4A7 MT-ATP6 MT-ATP8 MT-CO1 MT-CO2 MT-CO3 MT-CYB MT-ND1 MT-ND2 MT-ND3 MT-ND4 MT-ND4L MT-ND5 MT-ND6 MT1E MT1F MT1G MT1H MT1X MT2A MTTP MUC17 MUC3A MXD1 MYADM MYO15B MYO1B MZB1 NAMPT NBPF14 NBPF19 NBPF26 NCF1 NCOR2 NDUFA1 NEURL1 NEUROD1 NHERF4 NKG7 NLRP6 NME2 NOTCH2 NPC1L1 NPC2 NPDC1 NPM1 NPNT NPW NR4A1 NR4A2 OLFM4 OXNAD1 PCK1 PCLO PCSK1 PCSK1N PCSK2 PCSK5 PDE4B PDIA4 PDK4 PEBP1 PHACTR1 PHGR1 PIGR PIK3CG PIK3R1 PIM2 PLAUR PLCG2 PLEC PLS1 PMP22 POU2F3 PRAP1 PRDX4 PRELID1 PRSS22 PRSS3 PSAP PSCA PSTPIP2 PTGER4 PTGS1 PTMA PTPN18 PTPRC PTPRCAP PTTG1 QSOX1 RAB30 RAB3C RAC2 RANBP2 RBP2 RCAN1 RCSD1 REEP6 REG1A REG1B REG4 REL REP15 RGS1 RGS13 RGS2 RIMBP2 RNASE1 RPL10A RPL4 RPL5 RPL6 RPLP0 RPLP1 RPS2 RPS23 RPS27A RPS3 RPS5 RPS6 RPS8 RPSA S100A14 S100A4 S100A6 S100A8 S100G SAMSN1 SARAF SCG2 SCG5 SCGN SCN3A SCT SEC61B SELENOM SELENOP SELENOW SEMA6D SERPINA1 SFN SGK1 SGSM3 SH2D6 SH2D7 SH3BGRL3 SLC12A2 SLC13A2 SLC15A1 SLC20A1 SLC25A25 SLC25A37 SLC25A5 SLC28A1 SLC28A2 SLC2A3 SLC39A4 SLC46A1 SLC51B SLC5A1 SLC6A19 SLIRP SMAP2 SMIM22 SMIM24 SNAP25 SOD1 SOX4 SPDEF SPIB SPINK1 SPINK4 SREBF1 SRGN SSR4 SST SSUH2 ST6GALNAC1 STAB1 STARD10 STMN1 SULT2A1 SYP SYTL2 SYTL3 TAGAP TCF4 TENT5A TFF1 TFF3 TFRC THBS1 TIMP1 TLE4 TM4SF20 TMEM107 TMEM256 TMIGD2 TMSB4X TNFAIP3 TNFRSF10B TNFRSF13C TNFRSF17 TNFRSF18 TNFRSF1A TPH1 TPM1 TRPM5 TSC22D3 TSPAN13 TSPAN8 TTR TUBA1A TUBA1B TUBB2A TUFT1 TXN TXNDC17 TXNIP TYROBP UBASH3B UCN3 UQCR10 UQCR11 UQCRQ USP2 VEGFA VIM VMP1 VPREB3 WEE1 XBP1 XCL1 XCL2 YBX1 YPEL5 ZEB2 ZFHX3 ZFP36L2 ZG16 ZNF331 ZPLD1

Column: 13059_2020_2210_MOESM2_ESM.xlsx-Table_S16-Unnamed_6
Genes (351): ABLIM1 ACTN1 ADAM28 ADGRE5 ADGRG1 AFF3 AIF1 AIM2 ANXA1 AOAH AP3M2 AQP3 AREG ARHGAP24 BACH2 BANK1 BATF BCL11A BCL11B BEX3 BHLHE40 BLK C1QA C1QB C1QC C5AR1 CAMK4 CCL20 CCL3 CCL3L3 CCL4 CCL4L2 CCL5 CCR6 CCR7 CD160 CD19 CD2 CD22 CD247 CD248 CD28 CD37 CD38 CD3D CD3E CD3G CD40 CD40LG CD52 CD55 CD6 CD68 CD69 CD7 CD72 CD74 CD79A CD79B CD83 CD8A CD8B CEBPD CHI3L2 CHPT1 CLDND1 CLEC2B CLIC3 CMC1 CMTM8 COBLL1 CORO1B CR2 CRELD2 CRIP1 CRTAM CST3 CST7 CTSB CTSC CTSD CTSS CTSW CX3CR1 CXCL2 CXCL3 CXCL8 CYBB DERL3 DNAJB1 DTHD1 DUSP2 DUSP5 EBF1 EFHD2 EIF3E EOMES EREG ERLEC1 F2R FAAH2 FCER1G FCER2 FCGR3A FCMR FCN1 FCRLA FEZ1 FGFBP2 FGL2 FKBP11 FKBP5 FLT3LG FTL FYB1 FYN G0S2 GADD45B GBP5 GIMAP4 GIMAP7 GLUL GNG2 GNG7 GNLY GPR171 GPR183 GPR65 GSTK1 GZMA GZMB GZMH GZMK GZMM H4C3 HBA2 HCST HERPUD1 HLA-A HLA-DMA HLA-DPA1 HLA-DPB1 HLA-DQA1 HLA-DQB1 HLA-DRA HLA-DRB1 HLA-DRB5 HMOX1 HNRNPLL HOPX HSP90B1 HSPA1A HSPA1B HSPA5 HVCN1 ICAM1 ICOS ID2 IFI30 IFITM1 IFITM2 IFITM3 IFNG IGLL5 IKZF2 IL10 IL1B IL2RB IL32 IL7R INPP4B IRF1 ITK ITM2A ITM2C JCHAIN JUN KDELR2 KLF2 KLRB1 KLRC1 KLRC2 KLRC3 KLRD1 KLRF1 KLRG1 LAG3 LDHB LEF1 LEPROTL1 LIPA LMAN1 LMNA LST1 LTB LY9 LYN LYPD3 LYST LYZ MAFB MAL MAN1A1 MCOLN2 MEF2C MNDA MS4A1 MS4A6A MS4A7 MT2A MYBL1 MYDGF MZB1 NAMPT NCF1 NCR3 NDFIP1 NELL2 NFKBIA NFKBIZ NIBAN3 NKG7 NOSIP NR4A1 NR4A2 OXNAD1 P4HB PARP8 PAX5 PBX4 PDE3B PDIA4 PDIA6 PFKFB3 PHLDA1 PIK3R1 PLAAT4 PLAUR POU2AF1 POU2F2 PPIB PPP1R15A PRDX4 PRF1 PRKCH PRMT2 PSAP PTGDS PTGS2 PTMS PTPN22 PTPRC PYHIN1 RALGPS2 RCAN3 RCSD1 RGCC RGS1 RGS10 RORA RPL14 RPL22 RPL32 RPL34 RPS12 RPS13 RPS14 RPS3A RPS4Y1 RPS5 RRBP1 RRM2 RUBCNL S100A12 S100A4 S100A8 S100A9 S100B S1PR5 SARAF SAT1 SATB1 SDF2L1 SEC11C SEC61B SEC61G SELENOP SELL SERPINA1 SH2D1A SH2D1B SH2D2A SLA SLC40A1 SLC4A10 SMIM14 SNX2 SOD2 SPCS2 SPCS3 SPIB SPOCK2 SPON2 SRM SRSF7 SSR3 SSR4 STAT4 SUB1 SWAP70 SYNGR2 SYPL1 SYTL2 SYTL3 TC2N TCF4 TCF7 TCL1A THEMIS TIGIT TIMP1 TMEM258 TNF TNFAIP3 TNFRSF13B TNFRSF13C TNFRSF4 TNFSF9 TOB1 TRABD2A TRAF1 TRAT1 TSPAN13 TTC39C TUBA4A TXK TXNDC5 TYROBP UBE2J1 VCAM1 VCAN VPREB3 XBP1 XCL1 XCL2 YBX3 ZBTB38 ZC3H12A ZEB2 ZFP36 ZNF331

Column: 13059_2020_2210_MOESM2_ESM.xlsx-Table_S17-Unnamed_6
Genes (564): A2M ABCC3 ACKR1 ACTA2 ACTB ADAM28 ADAMTS1 ADGRE5 ADGRG1 ADH1B ADH1C ADIRF AFF3 AGR2 AIF1 AKR1B10 AKR7A3 ALDH1A1 ALDH3A1 ALOX5AP ANKRD28 ANKRD36C ANXA1 ANXA10 AOAH AP3M2 APMAP APOD APOE APOLD1 APP AQP3 AREG ARHGAP24 ARHGDIB ARL14 ARL4C ATF3 ATF5 ATP1B1 ATP2B1 ATP2B4 ATP4A ATP4B ATP8B4 BACH2 BANK1 BATF BCL11B BCL2A1 BRD2 C11orf96 C1R C1S C3 C5AR1 C7 CA2 CADM1 CALCRL CALD1 CAPG CAPN8 CARS1 CAV1 CCDC50 CCDC80 CCL2 CCL3 CCL3L3 CCL4 CCL4L2 CCL5 CCN1 CCN2 CCNH CCR4 CCR6 CCR7 CD14 CD160 CD19 CD2 CD24 CD247 CD27 CD28 CD300A CD300E CD320 CD37 CD3D CD3E CD3G CD4 CD40LG CD44 CD5 CD55 CD6 CD69 CD7 CD72 CD74 CD79A CD79B CD83 CD8A CD8B CD96 CDKN1A CEBPD CENPM CFD CHI3L2 CHN1 CHPT1 CKB CKLF CLDN18 CLDN5 CLEC2B CLIC3 CLU COL1A1 COL1A2 COL3A1 COL6A1 COL6A2 COL6A3 COTL1 COXFA4L3 CREM CRIP2 CRISPLD2 CRTAM CST3 CST7 CTLA4 CTSB CTSE CTSK CTSS CTSW CX3CR1 CXCL10 CXCL13 CXCL14 CXCL17 CXCL2 CXCL3 CXCL8 CXCR3 CXCR4 CXCR5 CXCR6 CYB5A CYBB CYP3A5 CYSTM1 DCN DDX3X DERL3 DNAAF1 DNAJB1 DNAJB9 DPT DTHD1 DUSP16 DUSP2 DUSP5 ECI2 EGR1 ELF3 EMCN EMP1 ENG ENTPD1 EPAS1 EREG ERN2 ESAM EVL EZR FAAH2 FABP5 FBLN1 FBLN2 FCER1G FCER2 FCGBP FCGR3A FCMR FCN1 FCRL5 FCRLA FGFBP2 FGL2 FKBP11 FKBP2 FKBP5 FLT1 FLT3LG FNDC3B FOS FOXP1 FPR1 FTH1 FTL FXYD3 FXYD5 FYB1 FYN G0S2 GABPB1 GALE GATA3 GEM GIMAP4 GIMAP7 GK5 GKN1 GKN2 GLUL GNG11 GNG2 GNLY GPNMB GPR171 GPR183 GPR25 GPX2 GRAP2 GSN GZMA GZMB GZMH GZMK GZMM H2AC6 HAVCR2 HBEGF HCST HERPUD1 HLA-B HLA-DMA HLA-DMB HLA-DPA1 HLA-DPB1 HLA-DQA1 HLA-DQB1 HLA-DRA HLA-DRB1 HLA-DRB5 HMGB2 HOPX HSP90AA1 HSP90B1 HSPA1A HVCN1 ICAM1 ICOS ID1 ID2 ID3 IER3 IFI27 IFI30 IFITM1 IFITM2 IFITM3 IFNG IGFBP2 IGFBP4 IGFBP5 IGFBP6 IGFBP7 IGLL5 IL16 IL17A IL1B IL32 IL7R INPP4B IRF8 ITGA1 ITGAE ITGAL ITGB1 ITGB2 ITK ITM2A ITM2C JCHAIN JMY JSRP1 JUNB KCNE2 KIR2DL4 KLF2 KLF4 KLF5 KLF6 KLRB1 KLRC1 KLRC2 KLRC3 KLRD1 KLRF1 KRT18 KRT19 KRT8 LAPTM5 LAT LAYN LDHB LDLRAD4 LEF1 LEPROTL1 LGALS1 LGALS4 LGALS9C LILRA5 LIPF LIPH LITAF LOC102724971 LST1 LTB LUM LY9 LYN LYZ MAF MAFB MAPRE2 MCTP1 MEF2C MFAP4 MGAT4A MGP MLPH MMP19 MMP2 MNDA MS4A1 MS4A6A MSMB MT-ATP6 MT-ATP8 MT-CO1 MT-CO2 MT-CO3 MT-CYB MT-ND1 MT-ND2 MT-ND3 MT-ND4 MT-ND4L MT-ND5 MT-ND6 MT1A MT1E MT1M MT1X MT2A MTSS1 MUC1 MUC5AC MUC6 MUCL3 MYADM MYBL1 MYDGF MYL9 MYOC MZB1 NAMPT NCF1 NCOR2 NDUFV2 NHERF2 NIBAN3 NKG7 NLRP3 NNMT NQO1 NR3C1 NR4A1 NR4A2 OSTF1 OXNAD1 PARP8 PBXIP1 PCOLCE PDCD1 PDE4B PDE4D PDGFRA PDK4 PDLIM1 PECAM1 PFN1 PGA3 PGC PHACTR1 PHGR1 PI16 PIGR PIK3R1 PIM2 PLA2G2A PLAC8 PLAC9 PLAT PLAUR PLEK PLPP1 PLPP3 PLPP5 PLVAP PLXNB2 POSTN POU2AF1 PPP1R2 PRDX4 PRF1 PRKCH PRSS23 PSAP PSCA PTGDS PTGER2 PTGER4 PTPN22 RAB30 RALGPS2 RAMP2 RARRES2 RASEF RCAN1 RCSD1 REG1A REG3A RGCC RGS2 RGS5 RHOB RIPOR2 RNASE1 RNF144B RORA RPL30 RRBP1 RUNX3 S100A11 S100A12 S100A4 S100A8 S100A9 S100P S1PR5 SAMHD1 SAMSN1 SAT1 SATB1 SDC1 SEC11C SELENOS SELL SERPINA1 SERPINF1 SERPING1 SESN1 SESN3 SFRP1 SFRP2 SH2D1B SH2D2A SH3BGRL3 SIRPG SLA2 SLC11A1 SLC25A5 SLC2A3 SLC5A5 SLCO2A1 SLPI SMIM14 SMIM22 SMIM3 SNX2 SOCS3 SOD2 SOD3 SOX17 SPAG4 SPARC SPARCL1 SPI1 SPIB SPINK1 SPOCK2 SPON2 SPRY1 SRGN SSH2 SSR3 SSR4 STAT4 STC1 SULT1C2 SWAP70 SYPL1 SYTL2 SYTL3 TAGLN TASL TCF4 TCF7 TCL1A TFF1 TFF2 THBD THBS1 TIFA TIMP1 TIMP3 TM4SF1 TMEM176A TMEM176B TMIGD2 TNF TNFAIP3 TNFRSF13B TNFRSF13C TNFRSF17 TNFRSF4 TNFSF8 TNXB TPM2 TRAT1 TRIB1 TSPAN8 TTC39C TUBA1A TXN TXNDC5 TYROBP UBE2J1 UQCRQ VCAM1 VCAN VIM VPREB3 VSIG2 VWF XBP1 XCL1 XCL2 YBX3 YWHAQ ZEB2 ZNF683
